Paper: PMC7364976
Source: Rummagene, which extracts columns of genes from supplementary tables. Genes are given as human symbols even where the study used another organism, and not in the table's order.

Column: cjh-40-10-866.nxml--非ABL1基因突变
Caption: 3．不同疾病分期CML患者非ABL1基因突变和ABL1激酶区突变表达情况：13例TKI耐药CP患者，非ABL1基因突变检出率为38.5%（5/13），其中20.0%（1/5）为2种非ABL1基因突变。ABL1激酶区突变检出率为7.7%（1/13）。7.7%（1/13）的CP患者同时检出非ABL1基因突变和ABL1激酶区突变。5例检出非ABL1基因突变的CML-CP患者的基因突变情况见表1。15例进展期CML患者，非ABL1基因突变检出率为73.3%（11/15），其中45.5%（5/11）检出≥2种非ABL1基因突变。ABL1激酶区突变检出率为46.7%（7/15），包括T315I、E255K/V、Y253H、M244V、D276G、F359V突变。60.0%（3/5）的AP患者和80.0%（8/10）的BP患者同时检出非ABL1基因突变和ABL1激酶区突变。进展期患者ABL1激酶区突变的检出率显著高于CP患者（P=0.017），非ABL1基因突变检出率显著高于CP患者（P=0.039），进展期≥2种非ABL1基因突变的检出率高于CP患者，但差异无统计学意义（P=0.315）。15例进展期CML患者基因突变情况见**表2**  15例进展期慢性髓性白血病患者基因突变情况ASXL1−TET2TNFAIP3RAD21JAK2RUNX1ATRXPTPN11MLH1U2AF1WT1GATA2KRASIDH2
Genes (14): ASXL1, ATRX, GATA2, IDH2, JAK2, KRAS, MLH1, PTPN11, RAD21, RUNX1, TET2, TNFAIP3, U2AF1, WT1
